Paper: PMC11378722
Source: Rummagene, which extracts columns of genes from supplementary tables. Genes are given as human symbols even where the study used another organism, and not in the table's order.

Column: fgeed-06-1458037.nxml-TABLE_1-Genome_editing_strategy
Genes (15): ACTB, AGXT, ALB, ASS1, F9, FAH, GLA, HFE, IDUA, KLKB1, PAH, PCSK9, SEC14L2, SERPINA1, SERPINC1
